Paper: PMC4265321
Source: Rummagene, which extracts columns of genes from supplementary tables. Genes are given as human symbols even where the study used another organism, and not in the table's order.

Column: 12862_2014_Article_247.pdf-6-Unnamed_3
Genes (6): C2, C3, C4A, C6, C5, C7
